Paper: PMC12660720
Source: Rummagene, which extracts columns of genes from supplementary tables. Genes are given as human symbols even where the study used another organism, and not in the table's order.

Column: 41598_2025_Article_26524.nxml-Table_1-Gene
Genes (10): BCL2, CDK1, EZR, ITGA5, MAPK1, MMP9, NOTCH3, RPL13A, TRPC1, WNT5A
